Source: Rummagene, which extracts columns of genes from supplementary tables. Genes are given as human symbols even where the study used another organism, and not in the table's order.

Genes (8): C12orf57 C2 C3 C4A C5 C6 C7 C9
Column: 41598_2025_24642_MOESM1_ESM.pdf-12-Clip

Paper: PMC12630589
